Paper: PMC3572531
Source: Rummagene, which extracts columns of genes from supplementary tables. Genes are given as human symbols even where the study used another organism, and not in the table's order.

Column: supp_bat007_SupplementaryTablesS1_S4.docx-0-Gene_symbol
Caption: Supplementary Data
Genes (16): BRCA1 CCND1 CDKN1A DNAJB4 FOS GDAP1 H4C1 ITGA3 IVL LEF1 PCNA PLP1 PPARD SNAI1 TGFB1 TP53
